Paper: PMC11702056
Source: Rummagene, which extracts columns of genes from supplementary tables. Genes are given as human symbols even where the study used another organism, and not in the table's order.

Column: 40246_2024_709_MOESM1_ESM.pdf-3-Unnamed_0
Genes (5): CSMD1, NOTCH1, NRXN1, RARS1, RYR3

Column: 40246_2024_709_MOESM1_ESM.pdf-4-Unnamed_0
Genes (11): ABCC8, CREBBP, EYA1, FOXC1, HNRNPR, KRT14, NIPBL, PKHD1, PTPN11, PURA, SERPINC1

Column: 40246_2024_709_MOESM1_ESM.pdf-5-Unnamed_0
Genes (21): AGRN, AOX1, CFTR, COL18A1, COL5A2, COL6A6, CPLANE1, CSMD1, FREM2, ITGA8, MACF1, MED24, NOTCH1, NRXN1, RANBP2, RARS1, RYR3, SLC27A3, UNC80, VAMP4, YY1AP1

Column: 40246_2024_709_MOESM1_ESM.pdf-6-Unnamed_1
Genes (14): AGRN, AOX1, COL18A1, COL6A6, CPLANE1, CSMD1, FREM2, ITGA8, MED24, NRXN1, RANBP2, RYR3, UNC80, YY1AP1

Column: 40246_2024_709_MOESM1_ESM.pdf-7-Unnamed_1
Genes (6): CFTR, COL5A2, MACF1, NOTCH1, RARS1, VAMP4
